Paper: PMC8076913
Source: Rummagene, which extracts columns of genes from supplementary tables. Genes are given as human symbols even where the study used another organism, and not in the table's order.

Column: v1.xml-Table_2-Antigens_purified_for_western_blot_ELISA_screening
Genes (8): CDR2, CDR2L, CKB, HARS1, PAX8, TP53, TRIM21, TRIM33
